Paper: PMC11731900
Gene lists read by software from the paper's tables and supplementary files (Rummagene). Names were converted to human gene symbols, whatever the organism studied; row order is not kept.

Column: dee-2025-0015-0001-542445.nxml-Table_3-Unnamed_0
Genes (10): EMC1, EMC8, EMC6, MMGT1, EMC7, EMC9, EMC3, EMC2, EMC10, EMC4
